Paper: PMC5860807
Gene lists read by software from the paper's tables and supplementary files (Rummagene). Names were converted to human gene symbols, whatever the organism studied; row order is not kept.

Column: v1.xml-Table_2-gene_name
Genes (27): AMBP, ANXA2, APCS, BGN, CA3, CAPS, CD14, CD163, CHIT1, CKB, DCN, F2, FGA, FUCA2, GALM, GC, GFAP, HAPLN2, LUM, LYVE1, MB, NEFM, PRDX5, REG3A, S100A11, TARS1, TPPP

Column: v1.xml-Table_3-gene_name
Genes (23): ACOT1, ANXA1, CA1, CALB1, CBLN3, CRABP2, EEA1, FBP1, FLNC, HAPLN2, HBA2, HBD, HBG2, HSPD1, KCTD12, MB, NELL2, PMP2, PON1, S100A11, TIMP2, TPP1, TPPP

Column: v1.xml-Table_4-gene_name
Genes (48): ABAT, ACO2, ACOT1, ACYP2, ALDH1A1, ALDH2, ARSA, ASRGL1, BBOX1, BCAM, CALB1, CRYGS, CSRP1, CYB5R3, DBI, DCLK1, DCN, DPYSL3, FABP7, FUCA2, GAA, GLUD1, GPD1, GPT, H3-3A, HADH, HIBCH, HNMT, HSPD1, INPP1, JAM2, KCTD12, LHPP, MDH2, NELL2, NUDT1, PEA15, PEDS1-UBE2V1, PGAM2, PIR, PLCD1, PPP1R7, PSAT1, PYGM, RIDA, SHISA4, SORD, TSPAN3
